Paper: PMC13471105
Source: Rummagene, which extracts columns of genes from supplementary tables. Genes are given as human symbols even where the study used another organism, and not in the table's order.

Column: v1.xml-Table_1-Target; v2.xml-TABLE_1-Target
Genes (7): ALAS2, FECH, GATA1, PKLR, RPS19, SEC23B, UROS
